Source: Rummagene, which extracts columns of genes from supplementary tables. Genes are given as human symbols even where the study used another organism, and not in the table's order.

Genes (13): BAG6, CNPPD1, CR1, CYBRD1, ELMO1, ESR1, IL23R, LY6G6C, MS4A2, PTGR1, TLR10, TNKS, WDPCP
Column: aging-10-101515-s003.xlsx-Table1S-Unnamed_5
Caption: and we searched for the recently identified top candidate adaptive SNPs [13] (46 SNPs, **Table 1S**)

Genes (8): ANKS1B, ANO3, ASIC2, CLSTN2, IRAK2, NACAD, SMARCA2, TBX18
Column: aging-10-101515-s003.xlsx-Table_2S-Unnamed_3
Caption: and we searched for the recently identified top candidate adaptive SNPs [13] (46 SNPs, **Table 1S**)

Genes (70): ADH1C, ADH4, ADH5, ALDH1A3, ALDH3A1, ALDH3B1, BRCA2, CYP2A6, CYP2A7, CYP2B6, CYP2C18, CYP2C19, CYP2C8, CYP2C9, CYP2E1, CYP2J2, EME1, FMO3, FMO4, GSTA3, GSTM3, GSTM5, IMPA1, IMPA2, INPP4B, INPP5A, IPMK, IPPK, ITPK1, ITPKB, MINPP1, MRE11, MUS81, PIK3C2G, PIK3C3, PIK3CA, PIKFYVE, PIP5K1B, PLA2G2A, PLA2G4A, PLA2G4E, PLA2G5, PLA2G6, PLCB1, PLCB3, PLCB4, PLCD3, PLCE1, PLCG1, PLCG2, PLCZ1, POLD1, POLD3, PTEN, RAD51B, RPA1, RPA3, SYNJ2, TOP3A, UGT1A10, UGT1A3, UGT1A4, UGT1A5, UGT1A6, UGT1A7, UGT1A8, UGT1A9, UGT2A1, UGT2A3, XRCC2
Column: aging-10-101515-s003.xlsx-Table5S-Table_5S_Significant_genes_in_the_pathways_identified_by_using_i-GSEA4GWAS
Caption: and we searched for the recently identified top candidate adaptive SNPs [13] (46 SNPs, **Table 1S**)

Genes (8): ALDH3A2, BRCA2, COQ8B, GSTM4, IMPA1, KCNMB3, PITPNC1, SHMT1
Column: aging-10-101515-s003.xlsx-Table5S-Unnamed_6
Caption: and we searched for the recently identified top candidate adaptive SNPs [13] (46 SNPs, **Table 1S**)

Genes (14): ANKRD13C, DGKD, EML6, ESRRG, GRIN2D, HAND2, NEDD4L, NRXN3, PTPRG, RPS21, RYR2, STK32A, SVEP1, TMEM178B
Column: aging-10-101515-s003.xlsx-Table6S-Unnamed_9
Caption: and we searched for the recently identified top candidate adaptive SNPs [13] (46 SNPs, **Table 1S**)

Genes (37): ABCG1, ACTL6A, ADAMTSL2, AKAP6, ASAP3, ASIC2, CHRNA5, CSMD1, DAB1, DCBLD1, DSG1, EFNB3, ELF5, EML6, ENTREP2, EPCAM, FABP12, FZD6, KLB, LDLRAD3, MSH2, MYOC, NDUFB5, NKAIN2, NTM, OLFM3, OR8D2, PIEZO2, PRRC2C, PSMA4, RALGAPA2, RLN1, RYR2, SEC14L1, SPOCK3, SPTBN1, SYNPR
Column: aging-10-101515-s003.xlsx-Table_7S-Unnamed_9
Caption: and we searched for the recently identified top candidate adaptive SNPs [13] (46 SNPs, **Table 1S**)

Genes (83): ABAT, ADAMTS3, ADAMTSL1, ADGRV1, AGR2, ANKRD26, AOAH, APOBEC3H, ARHGEF26, ATP8B4, BLCAP, CCDC50, CD8B, COL25A1, CTNND2, DAP, DDX1, EPSTI1, ESR1, FAM228B, FGGY, FHIT, GABBR2, GAREM1, GLT8D2, GMDS, GSTM2, IL2RB, ITSN2, KCNIP4, KCNMB2, KCNS1, KDM4C, KLHL29, KRT9, KSR2, LPCAT1, LTA4H, MAGI2, MATN4, MED24, METAP1, METRNL, MKX, NALF1, NCAPD3, NRXN3, NTNG2, OPCML, OR51B2, OR6S1, PAFAH1B1, PARD3, PHACTR2, PLCD1, PSD3, PTPRN2, PYY, RARB, RP1L1, RPS6KC1, SCLT1, SHISA9, SHROOM3, SLC25A21, SLC35F2, SSUH2, TAF3, TEK, TFDP2, THRB, THSD4, THSD7B, TLL1, TMEM80, TRIM21, TRPC4, TSHZ1, TSPEAR, TTC23, UCP3, USH2A, ZNF808
Column: aging-10-101515-s003.xlsx-Tables_9S-Unnamed_9
Caption: and we searched for the recently identified top candidate adaptive SNPs [13] (46 SNPs, **Table 1S**)

Genes (111): AARD, ABCA13, ACTG2, ANKRD31, ARHGAP10, ARHGAP25, ATP8B4, BAALC, C4orf33, CACNA1D, CACNA1E, CCDC172, CCS, CMBL, CNTN2, CRELD1, CSMD1, CTNNA2, CTNND2, DDAH1, DHDH, DMD, DNAH11, DNAH8, ELMO1, EMC3, EYA3, FANCD2, FHIT, FMO2, GABBR2, GALNT14, GAS2L1, GLIS1, GMDS, GRID2, GUCY1B1, HCN1, HECTD2, IFITM1, IFNLR1, IQSEC3, JADE1, JAG1, KCNIP1, KLF12, KSR2, LAMC3, LANCL3, LRRC4C, LY9, MASTL, MATN4, MEGF6, MEP1B, MOBP, NAALADL2, NALF1, NCALD, NCK2, NKAIN2, NLGN4X, NRG3, NUP98, OPCML, OSGIN1, PARD3, PCNX2, PCSK6, PDGFD, PELI1, PIK3R6, PLP1, PPFIA4, PRRT3, PSD3, RBFOX1, RBFOX3, ROR2, S100P, SEC16B, SHROOM3, SLC13A3, SLC1A1, SLC7A8, SNAI1, SORCS2, SORCS3, SPECC1L, ST7L, ST8SIA6, STARD9, SUSD1, SYCP2L, TAF13, TET2, THSD4, TMEM215, TP73, TRERF1, TRIB3, TTC39B, USH2A, VPS53, VPS54, XKR4, ZBED11, ZBTB10, ZNF557, ZNF558, ZNF732
Column: aging-10-101515-s003.xlsx-Table10S-Unnamed_9
Caption: and we searched for the recently identified top candidate adaptive SNPs [13] (46 SNPs, **Table 1S**)

Genes (37): ABCB4, ANKS1B, ANO3, AP4E1, ATP2B2, CABS1, CCDC174, CCDC38, CLSTN2, CYP2C9, DEPTOR, DNAH3, DPP6, FAM171A2, FHIT, FSIP2, GDF15, IGFBP7, IRAK2, LDLRAD4, MMP9, NALF1, PDE2A, PDZD8, PHACTR3, PLCB1, PLCB3, RBFOX1, SGCZ, SOCS5, TATDN2, THNSL2, TMC1, TOMM40, VAV3, XKR4, XRCC2
Column: aging-10-101515-s003.xlsx-Table_11S-Unnamed_9
Caption: and we searched for the recently identified top candidate adaptive SNPs [13] (46 SNPs, **Table 1S**)

Genes (17): ANKS1B, ARID1B, ASIC2, CCDC13, GFOD1, IGF2, IRAK2, NACAD, NEDD4L, OR7G1, PLCB1, PRIMA1, SCN2A, SGCZ, SMARCA2, SYCP1, TBX18
Column: aging-10-101515-s003.xlsx-Table_12S-Unnamed_9
Caption: and we searched for the recently identified top candidate adaptive SNPs [13] (46 SNPs, **Table 1S**)

Paper: PMC6128422
